Paper: PMC11239940
Gene lists read by software from the paper's tables and supplementary files (Rummagene). Names were converted to human gene symbols, whatever the organism studied; row order is not kept.

Column: 44319_2024_164_MOESM1_ESM.pdf-1-Gene
Genes (39): PTGFR, CACNA1I, PRKCG, KDR, PLCB4, NTRK2, ADRB2, CALML6, P2RX2, TNNC2, MYLK4, EGF, MST1, SLC8A2, NTRK3, NGF, FGF19, CAMK1G, GRIN2C, SLC8A3, GRIN1, ADRA1B, AVPR1A, PDGFB, NTRK1, PDGFRB, ATP2A1, HRH1, PHKG1, PTGER3, FGF18, RYR1, ATP2B2, RYR2, PLCD1, ERBB4, PTAFR, MCOLN3, GDNF

Column: 44319_2024_164_MOESM1_ESM.pdf-2-SPHK1
Genes (59): PLCE1, CAMK1D, PRKACA, FLT4, PLCG2, PPP3CC, PLCG1, GRIN2D, ADRB1, HTR6, MST1R, CHRM3, CALML4, NOS2, CCKBR, VEGFA, ITPKC, PHKG2, AGTR1, PDE1B, FGF8, FGF2, MCOLN2, PRKCB, CHRNA7, MYLK, PTK2B, ERBB3, FGF17, LTB4R2, STIM2, CXCR4, PLCB1, ATP2B3, BDKRB2, RET, FLT1, ADCY1, OXTR, ITPR2, ITPR3, ADCY7, CAMK2B, PDGFA, FGFR1, ADCY9, ITPR1, TPCN1, SLC8A1, FGF9, ORAI3, FGFR4, CAMK4, FGF5, ATP2A3, PHKA1, ATP2B4, PHKA2, PDGFRA

Column: 44319_2024_164_MOESM1_ESM.pdf-3-MYLK3
Genes (49): SLC25A4, MCU, VEGFC, FGFR2, F2R, P2RX4, ORAI2, CALM2, PPP3CB, ADCY3, PDGFC, PLCB2, TPCN2, MCOLN1, PPP3R1, TBXA2R, GNA11, ATP2B1, GNAQ, CAMK2D, PLCB3, GNAS, FGFR3, EDNRA, CALM3, STIM1, CAMK1, SLC25A5, ATP2A2, CAMK2G, PHKB, VEGFB, CALM1, EGFR, PLCD3, PRKCA, ORAI1, SLC25A6, VDAC1, ASPH, VDAC2, PRKACB, SPHK2, GNAL, PPP3CA, MET, ITPKA, VDAC3, ERBB2

Column: 44319_2024_164_MOESM1_ESM.pdf-15-Gene
Genes (29): CCND1, TP53I3, ETNPPL, TUNAR, ZNF442, ACTRT3, UBE2V1, NAALAD2, DUSP4, KCND3, HCAR1, MAP6, IFIT1, IFI30, DECR1, SORCS1, KCNB1, SGPP2, SH3BGRL3, ZNF83, INSC, SLC9A9, BRINP3, AIFM2, TAC1, C11orf96, CACNA1C, CRTAC1, STC1

Column: 44319_2024_164_MOESM1_ESM.pdf-16-CALCB
Genes (39): EGR2, GFRA3, ENTREP2, MAGEH1, GPR85, KCNA3, SERPINB9, H2BC12, H2BC11, H2BC4, SLC10A4, DTX4, HLA-DPB1, TMEM271, CREG2, TNFSF12, INSM1, FAM131B, B3GAT1, H4C12, GLT8D2, BCL11B, APOBEC3B, TNC, KCNH2, FOXL2NB, ITGA8, GRIP2, RASGRP1, MYO7A, IGSF21, PLEKHB1, CXCL12, UNC5A, MPPED1, PPP2R2C, ZNF44, H4C11, DCDC2

Column: 44319_2024_164_MOESM1_ESM.pdf-17-UTS2R
Genes (32): H2AC19, OSTN, B4GALNT4, CNFN, GABBR2, CHGA, RIC3, ZNF804A, CLCNKB, MYD88, NHS, H3C10, CD70, ADPRHL1, NEFL, CHRNA4, FSTL4, RBP1, H2BC12L, IGSF10, H2AC18, H2BC21, LOC102724334, MYT1, WFIKKN2, PCDH1, SCN2A, H2AC20, IRS2, KCP, EPSTI1, NOTUM

Column: 44319_2024_164_MOESM1_ESM.pdf-18-H2AC6
Genes (30): LAMA2, SUSD2, CDO1, MAFF, ZNF441, H1-2, EBF4, RSU1, DUSP8, C1R, STAB1, AMER2, GNG11, LGALS1, H2AC13, PTX3, ARMC3, HLA-DMA, ZNF860, CLTRN, NEXMIF, FOXI3, FAM20A, H4C8, PHF21B, IFI6, DUSP5, CIMIP5, NGF, HLA-DRB1

Column: 44319_2024_164_MOESM1_ESM.pdf-19-FOXCUT
Genes (29): UBL4B, FAM78B, SETBP1, RFTN2, PTPN6, SULF1, H2AC11, ZNF460, DENND1C, H2AJ, CCDC116, MASP1, SPINK5, NQO1, SH2D3C, CXCR4, LOC105379504, SOX21, PAX2, ABCF2-H2BK1, IFIT3, LDHD, SHC2, KCNA2, GNG4, DAB1, DNAH17, HMOX1, TCN2

Column: 44319_2024_164_MOESM1_ESM.pdf-20-ALOX5
Genes (27): MYOF, GPER1, WNT4, H3C6, ZNF528, ONECUT1, H3C14, FOSL2, BHLHE40, MAGEB2, PTHLH, MID1, H3C15, SCN3B, PHYH, SAMD9, ABCC2, SAMD11, ERAP2, PDE1A, SLCO3A1, LMCD1, VAMP8, KRT222, CALCRL, GALR2, SCARA5

Column: 44319_2024_164_MOESM1_ESM.pdf-21-H4C15
Genes (28): FANCF, BTBD19, ISM1, ST6GALNAC5, PVALB, ALDH3A1, PLPP4, HAPLN2, DLEC1, GABRQ, GRIN3B, ZNF681, EXTL1, COL23A1, CRHR1, LBH, ZMAT1, HLA-DRB5, BST1, H2BC5, PTPRO, PLXNC1, HCN4, OLFM1, TOGARAM2, SHBG, ZNF136, ZSCAN18

Column: 44319_2024_164_MOESM1_ESM.pdf-22-LEF1-AS1
Genes (30): RBMXL2, CILP2, TNXB, H4C14, HRH1, CEACAM19, GRM4, DRC12, H3C2, MYRIP, TGM2, PDE1B, IGF2, GFAP, TF, SPOCK1, STUM, ADCYAP1R1, NKX1-2, KRT8, TBX21, INSM2, BST2, MXRA8, H2AC17, TXLNB, IL6R, HRK, CHST8, FBXO43

Column: 44319_2024_164_MOESM1_ESM.pdf-23-LOC107985770
Genes (23): SORCS2, KCNMA1, TMEM178A, NTRK2, PEG10, MSANTD1, H2BC17, DRC5, COXFA4L3, STAC2, GNAO1, SMIM38, MRO, PAX5, SYT9, PTGER2, LRRTM4, DLGAP3, PHOSPHO1, THBS4, NOD2, IL11, TNFRSF12A

Column: 44319_2024_164_MOESM1_ESM.pdf-26-Gene
Genes (31): CHMP4B, CIAPIN1, BSG, BCAP31, CCT5, RPL18, RRM1, ESYT1, EIF1AX, TXNDC17, RPN2, RPS20, RPS27A, CKMT1A, MANF, NPM1, FARSA, RPS11, H1-4, COX4I1, PSMA3, SKP1, ERH, POLR1C, RBMX, MTAP, TNPO3, RPS27, PPP1R7, RPL23A, GCN1

Column: 44319_2024_164_MOESM1_ESM.pdf-27-EEF1B2
Genes (52): SURF4, SKIC8, PSMB7, IPO9, CIRBP, FAF2, CAPNS1, RRP12, FERMT2, EEF1A2, MMS19, CDC73, SF3A2, PDXK, NCAPD2, MSN, NUTF2, RPS17, ACAT2, STAG2, SRP54, ATP5PD, GLG1, CYCS, FTO, CDC42, HDHD5, RCN2, NAT10, SAE1, XPO5, CPSF7, MCTS1, RPS7, NOLC1, PSMA2, ENO2, UQCRFS1, PELP1, PTBP1, DNM1L, DYNC1LI1, BTF3, RAVER1, PSAP, SPR, RPL8, UBE2K, AP2B1, HADH, BZW1, TSNAX
